Paper: PMC12217468
Source: Rummagene, which extracts columns of genes from supplementary tables. Genes are given as human symbols even where the study used another organism, and not in the table's order.

Column: 41598_2025_Article_6812.nxml-Table_1-Up-regulated_Genes
Genes (15): KLF4, THY1, ITGA6, STAT3, TWIST2, WWC1, NOTCH1, FLOT2, CXCL8, DKK1, CD44, CD24, ITGA2, AXL, KITLG
